Gene lists read by software from the paper's tables and supplementary files (Rummagene). Names were converted to human gene symbols, whatever the organism studied; row order is not kept.

Genes (564): NAXE PRKACG GFUS FBP1 LRPPRC ARHGAP1 COASY TBL2 EWSR1 HDGF FDPS MPST LMNB1 TALDO1 NHERF1 EIF1AX NIPSNAP1 VPS29 KRT2 IGF2BP2 ELAVL1 EFNB1 AKR1B10 BSG DDAH2 ACTG1 RTCB DBN1 TCN1 NME1 DTYMK HNRNPK PIGR ASS1 MARS1 ISYNA1 PRPS2 STAU1 RPS27 RPS3A RANBP1 SRSF9 DDX18 TXNL1 SBDS HNRNPF HDHD5 CDC42 LUC7L2 NDUFA9 MTPN KRT15 VPS35 CFL1 ACE2 RANBP3 TMSB4X CCT4 NDUFA2 RBM3 STARD10 EPS8L2 AGR2 SERPINB1 PGLS PKM EIF4EBP2 EHD2 LANCL1 KRT18 AKR7A2 CHLSN ZC3HAV1 UQCRC1 LSM1 AP1B1 SMARCE1 MT-CO2 PSMD7 SNRPD2 ANXA1 ANXA10 PXN HNRNPUL2 TCEAL3 LDHB LAP3 PTBP1 TIMM13 MCM6 HSPH1 LSM3 CTSB PRDX4 CRYZ FABP5 FUBP1 ALDH1A3 HMGB1 PRDX3 IGF2BP3 FARSA ENSA KRT13 CORO1B FKBP4 S100A10 AIP EIF4A1 COX17 PHB2 UBA1 TGM2 CNOT12 VASP PHF5A MAPK1IP1L MUC5B SCRN1 DPP3 JPT1 SNRPE PCSK1N PCNA FKBP2 LIMA1 LGALS4 SLC12A2 TPT1 PLXNB2 PRDX2 HSPA1L MAT2A CRIP2 SPR RPS23 GSTM3 HNRNPH3 CXCL5 HNRNPL CBR1 LMAN2 NUDT5 PRDX1 PCNP KRT7 MRPL49 LSM2 ADAM9 ARCN1 ANPEP SKP1 SLC25A1 ACO1 SLC16A3 TRIP10 SGTA VPS37B LMNB2 CYBA LYPLA2 ACAT2 TJP2 LSM5 PFDN2 SORD PSMD13 GSTO1 RPL5 COPG1 ANXA3 RDH11 NAMPT NAPA EIF3CL PSMB3 CAPZA2 TM9SF3 DYNLRB1 HINT1 AKR1C1 PSMB4 RPL36AL PDCD6 RCN1 ERP44 RPL32 IPO5 ADRM1 P4HB TOMM22 TBCB RPSA LYZ AKR1A1 SKIC8 COPZ1 GLUD1 SND1 ALDOB H1-5 CCT5 PURB GNB1 GOT2 PEA15 HLA-C RPL22 BANF1 HSPA5 RAB27B BZW2 NUDC PARP1 ASRGL1 ANXA11 IDH1 LCN2 TUBB GALNT3 SNX1 FLOT1 APOL2 VDAC1 LGMN OTUB1 RARRES1 CA2 GALE CHCHD3 MECP2 SNU13 GSTP1 EIF1 MSN TST APEX1 MDH1 NSUN2 COPB1 MAL2 PYGB RPLP0 VDAC2 CPNE1 LY75 LAMC1 MTHFD1 SEC24C CRYM STAT3 HNRNPM NANS C3 DHX15 ACTN4 GLRX GLG1 ALDOC LGALS3 SUB1 PSMC1 NUCB2 ATP2B2 GRN RUVBL2 SEC11A HNMT FLNA NAT10 CDH1 FCGBP HSDL2 TCP1 RAB14 KRT17 ESD RAN EEF1A1 SPCS3 SRRM1 GPKOW MUC5AC COX5A RCC2 EIF4G1 MYCBP CAPN5 PSMG1 AHSG SDHB MCM4 SMAD7 NUDT21 ATIC SCRIB HYOU1 GRHPR SACK1H RPL38 GFM1 RAB6C PSMD11 FOXA1 COPB2 ACTR3 ACBD3 GMPS DECR1 CHMP4B GATAD2A GOLPH3 NAP1L4 FAM3C RPE SOD1 ILF2 RAB5C AKAP8 PAK1 PSMD6 AHCYL1 PRKAR1A BCAS1 NSFL1C PPP2CB PITPNB MX1 TRIM28 DARS1 GSR GC TSG101 IARS2 ETHE1 CAPS H2BC21 AK2 TFF2 GOLM1 CMBL RPL27 SAAL1 SLC16A1 ORMDL3 AASDHPPT SRSF6 PFKP MYADM CAT RPL23A ADH5 CA3 HIP1R CAD BUB3 PHGDH FUCA1 DRG1 CSTB CCT8 UGP2 SMC3 GRB7 RPS21 NDUFV1 HMGN2 KPNB1 CNDP2 SSR1 HADHA PGD IMPDH2 EZR STOML2 PSMC6 SLC33A1 WFDC2 PDCD5 HNRNPA0 ARF4 NDUFS8 KRT79 PPA1 OCIAD2 PSMC2 RPS12 ACAA2 U2AF2 G3BP2 ETFB MPI ASL FEN1 AKR1C3 EIF3D DBI RPL14 TUBB4B HID1 ANP32A EIF2S1 LGALS3BP CYC1 FBL PREP MCCC1 TPP2 SPART SSB EPCAM KRT38 HDAC1 CDC37 RAB5B PSMD14 PRKCSH PSMC4 C1QBP ECI1 PSMA2 PPP1CB GDI1 ECHS1 HEXB PRPF40A ACAP2 MVP MRPL4 GNB2 MIEN1 LMO7 HSPA9 DAZAP1 CHST4 PSMB1 PLS3 PPIL1 KRT19 CS RAE1 PDIA4 ANXA2 ADSS2 STK39 ATP6V1G1 CLNS1A AKR1C4 RNASET2 SRP14 RPL31 MIF PDZK1IP1 RRP15 CD44 SMIM22 SF1 NDUFB9 PDHB EFTUD2 NPEPPS NPM1 PSMB7 HPRT1 CACYBP THUMPD1 NME8 RTRAF SQOR SNRPD3 TXNDC17 TTLL12 MAOB ITGA3 SLC3A2 HNRNPH1 PI3 HMGN5 PYCR3 RUVBL1 PAK2 HGD BRI3BP KRT85 DNAJB11 EIF4EBP1 PCBP1 NPC2 COTL1 YWHAQ SARNP MACF1 RAB1B IDI1 CDV3 MAGOH CPD OLFM4 LASP1 THEM6 HSPD1 SNTB1 TRIR CAMK2D NDUFA8 ACTBL2 AGFG2 MUC1 SDF2L1 RPS14 KHSRP VPS4B HADHB RPL30 SUCLG1 FAU MICU2 YKT6 RPL34 S100A13 ARPC4 VAT1 TLN1 ATP2A2 ISOC2 SPATS2L ASAH1 GOLPH3L GNPNAT1 RPS2 PSMD2 EIF3A SF3A1 CLPX PSMA6 SCAMP3 HSPA1A H2AC20 SLC25A11 MCU USP14 ARF6 MAPRE2 VARS1 SCCPDH HSPA4 CTNNA2 UFM1 M6PR GAA HMGB2 MRPL22 TUBA4A TUBB4A ERH SRPRB HLA-DRA MAPRE1 TMEM109 EIF3I ARF3 H1-4 TMPO PRKCI
Column: pr4c00975_si_002.xlsx-B-Unnamed_20

Paper: PMC12888003
